Gene lists read by software from the paper's tables and supplementary files (Rummagene). Names were converted to human gene symbols, whatever the organism studied; row order is not kept.

Genes (14): ACTA2, NPPB, F2R, COL1A1, F2RL1, VWF, CCL2, F3, NPPA, ANGPT2, F2RL2, IL6, CAV1, VEGFA
Column: v1.xml-Table_4-Unnamed_0; v1.xml-Table_5-Unnamed_0

Paper: PMC13796005
